Paper: PMC4061034
Gene lists read by software from the paper's tables and supplementary files (Rummagene). Names were converted to human gene symbols, whatever the organism studied; row order is not kept.

Column: pone.0099807.pdf-1-Gene; pone.0099807.pdf-2-Gene
Genes (22): ABCB4 ABCC1 ABLIM1 ACSM2A AFDN AKAP1 CHD8 COX4I2 DLG1 INO80 KCNV2 KLF4 MDN1 PDCL SLC30A2 SYNE1 TBC1D20 THBS1 TMEM240 TMEM270 TRRAP ZNF655

Column: pone.0099807.pdf-6-Gene_name
Genes (21): ABCC1 ABLIM1 ACSM2A AFDN AKAP1 CHD8 COX4I2 DLG1 GPR31 INO80 KCNV2 KLF4 MDN1 PDCL SLC30A2 SYNE1 TBC1D20 THBS1 TMEM240 TMEM270 ZNF655
